Paper: PMC10028644
Gene lists read by software from the paper's tables and supplementary files (Rummagene). Names were converted to human gene symbols, whatever the organism studied; row order is not kept.

Column: sj-docx-1-tct-10.1177_15330338231164359.docx-1-GeneSymbol
Caption: sj-docx-1-tct-10.1177_15330338231164359 - Supplemental material for LINC00460 Facilitates Cell Proliferation and Inhibits Ferroptosis in Breast Cancer Through the miR-320a/MAL2 Axis  Click here for additional data file
Genes (71): WNT5A TESPA1 ADGRE1 ESM1 TCN1 SLC29A2 MAP2K6 ACOD1 EVI2B CLTRN LSR ALDOC DAPP1 TNFSF13B SPOCK1 DSP MAGEA3 CD96 ACTG2 FPR1 KISS1 POF1B PPL CXCL8 CABYR PDE9A EMB IL24 IL33R ARHGEF35 CA9 MMP3 NEGR1 IL1A PTX3 PTGS2 MAGEA12 ENTPD3 CCDC120 AIM2 LDB2 ALDH5A1 KCNMB4 CACNG7 NAP1L3 PLCXD1 IL6 BCL2A1 CA8 MAL2 ITGB4 ANXA10 TSPAN8 CD24 PLEKHB1 SPANXB1 CDK15 SLC14A1 ANGPT1 CXCL11 NR5A2 SPAST CPNE7 CTXN1 IL1B RASD1 MMP1 ZNF354C JPH1 ENTREP1 CXCL10
